Paper: PMC11437661
Gene lists read by software from the paper's tables and supplementary files (Rummagene). Names were converted to human gene symbols, whatever the organism studied; row order is not kept.

Column: 12916_2024_3588_MOESM1_ESM.docx-3-S13
Genes (7): RPS16, RPS18, RPS21, RPS19, RPS15, RPS20, RPS17
